Gene lists read by software from the paper's tables and supplementary files (Rummagene). Names were converted to human gene symbols, whatever the organism studied; row order is not kept.

Genes (12): ALCAM, CD24, CD44, DHH, IHH, PTCH1, PTCH2, SHH, TIMP1, VEGFA, ZEB1, ZEB2
Column: oncotarget-07-50180.nxml--Symbol
Caption: The Hedgehog pathway has been found to regulate autophagy and EMT [**2**]  CPS treatment influences the Hedgehog and EMT pathwaysCD24CD44SHHIHHDHHPTCH1PTCH2ALCAMVEGFATIMP-1ZEB1ZEB2

Paper: PMC5226576
